Paper: PMC7415804
Gene lists read by software from the paper's tables and supplementary files (Rummagene). Names were converted to human gene symbols, whatever the organism studied; row order is not kept.

Column: thnov10p9407.nxml--Name
Caption: Table **2**  Roles of RBPs in innate antiviral responseTRIM25PACT4aFTSJ3STAU1PUM1HuRPCBP2PCBP1hnRNPA2B1G3BP1NONOTRIM14HEXIM1TRIM27RoquinTRBPIFIT1TRIM56IRAVORF57DBR1
Genes (15): DBR1, FTSJ3, G3BP1, HEXIM1, IFIT1, NONO, PCBP1, PCBP2, PUM1, SHFL, STAU1, TRIM14, TRIM25, TRIM27, TRIM56
